Paper: PMC6539486
Gene lists read by software from the paper's tables and supplementary files (Rummagene). Names were converted to human gene symbols, whatever the organism studied; row order is not kept.

Column: ol-18-01-0169.nxml--Gene
Caption: negatively associated with overall survival. The hub genes and their functions are presented in **Table II**  Function of the hub genes (GeneCards; http://www.genecards.org)TCF21A2MACSL5ITGB8MND1SCGB1A1
Genes (6): A2M ACSL5 ITGB8 MND1 SCGB1A1 TCF21
